Paper: PMC7387719
Gene lists read by software from the paper's tables and supplementary files (Rummagene). Names were converted to human gene symbols, whatever the organism studied; row order is not kept.

Column: fgene-11-00784.nxml--Gene_1
Caption: < 1e-6 pairwise interactions (Figure 4). This edge significance threshold results in 35 edges (**Table 2**)  Logistic regression interaction statistics for pairs of variants in genes in the epistasis network (Figure 4) for SLE GWAS with adjusted P-values < 10–6CHRM1SLC2A13KCNS3LINC01120MAGI1ZNF577MIR4527HGHTTLINC00276GUCA1ASH3TC2FHITPCDH9FGF14HS6ST1AL606923.2PTPRGLINC01208FAM98BPAX5HLA-DOBSTK32A
Genes (11): CATSPERT, CHRM1, ESPNL, FGD3, FHIT, HTT, MAGI1, PBX2, SH3TC2, TBC1D32, TSLIG3B

Column: fgene-11-00784.nxml--Gene_2
Genes (17): CHRM1, FGF14, FHIT, GUCA1A, HLA-DOB, HS6ST1, HTT, KCNS3, MAGI1, PAX5, PCDH9, PTPRG, SH3TC2, SLC2A13, STK32A, TSLIG3B, ZNF577
